Gene lists read by software from the paper's tables and supplementary files (Rummagene). Names were converted to human gene symbols, whatever the organism studied; row order is not kept.

Genes (277): AAK1, ABI3, ACLY, ADCK5, AGT, AKR1B1, AKT1, ALOX15B, AR, ARPC1B, ASF1A, ASPH, ATF7IP, ATM, AURKA, AXL, BAG3, BCL6, BHLHE40, BLK, BLVRA, BMI1, BRAF, BRCA1, BRD7, BTG3, CAV1, CAVIN1, CBX7, CBX8, CCN1, CCND1, CDK1, CDK18, CDK2AP1, CDK4, CDK6, CDKN1A, CDKN1B, CDKN1C, CDKN2A, CDKN2AIP, CDKN2B, CEBPB, CENPA, CHEK1, CIP2A, CKB, CPEB1, CSNK1A1, CSNK2A1, CTNNAL1, CXCL1, CXCL8, DDB2, DEK, DGCR8, DHCR24, DHX9, DLX2, DPY30, DUSP16, DUSP3, E2F1, EHF, ENDOG, EPHA3, ERRFI1, ETS1, ETS2, EWSR1, EZH2, FASTK, FBXO31, FOS, FOXM1, FOXO3, FXR1, G6PD, GAPDH, GATA4, GKN1, GLB1, GNG11, GRK6, HDAC1, HDAC4, HEPACAM, HIVEP1, HJURP, HK3, HMGB1, HRAS, HSPA5, HSPB2, ID1, ID4, IFNG, IGFBP1, IGFBP3, IGFBP5, IGFBP6, IL1A, ING1, ING2, IRF3, IRF5, IRF7, ITGB4, ITPK1, ITPKB, ITSN2, KCNJ12, KDM4A, KDM5B, KL, KSR2, LATS1, LEO1, LGALS3, LIMA1, LIMK1, MAD2L1, MAGEA2, MAGOH, MAGOHB, MAP2K1, MAP2K2, MAP2K3, MAP2K6, MAP2K7, MAP3K6, MAP3K7, MAP4K1, MAPK12, MAPK14, MAPKAPK5, MARCHF5, MAST1, MATK, MCL1, MCRS1, MDH1, MECP2, MMP9, MOB3A, MORC3, MVK, MXD4, MYC, MYLK, NADK, NANOG, NDRG1, NEK1, NEK4, NEK6, NFE2L2, NINJ1, NOTCH3, NOX4, NR2E1, NTN4, NUAK1, OTX2, P3H1, PAK4, PATZ1, PBRM1, PCGF2, PDCD10, PDIK1L, PDPK1, PDZD2, PEBP1, PEX19, PIAS4, PIK3C2A, PIK3R5, PIM1, PKM, PLA2R1, PML, PMVK, PNPT1, POT1, POU5F1, PPM1B, PPM1D, PRKCD, PRKCH, PRMT6, PROX1, PRPF19, PSMB5, PSMD14, PTTG1, RAD21, RAF1, RB1, RBP2, RBX1, RNASEL, RPS6KA6, RSL1D1, RUNX1, RUVBL2, SELENOH, SENP1, SENP2, SENP7, SERPINE1, SFN, SGK1, SIK1, SIN3B, SIRT1, SIRT6, SIX1, SLC13A3, SLC16A7, SMARCA4, SMARCB1, SMG1, SMURF2, SNAI1, SOCS1, SOD1, SORBS2, SOX2, SOX5, SP1, SPIN1, SPOP, SRC, SREBF1, SRSF1, STAT5B, STK32C, STK40, SUPT5H, SYK, TACC3, TBX2, TERF2, TERT, TFAP4, TFDP1, TGFB1I1, TLR3, TMSB4X, TNFSF13, TNFSF15, TOP1, TP53, TP63, TPR, TRIM28, TRPM8, TXN, TXNIP, TYK2, UBTD1, USP1, VEGFA, VENTX, WNT16, WNT2, WRN, WT1, WWP1, XAF1, YAP1, YPEL3, ZFP36, ZMAT3, ZNF148
Column: pone.0326939.s001.xlsx-Sheet1-gene_name

Genes (560): ABCC3, ABL2, ACOT7, ACTC1, ACTG2, ACTN4, ADAMTS2, ADAMTSL5, ADARB1, ADH7, ADK, ADORA2B, ADRA1B, AFF3, AGTR1, AGTRAP, AKAP6, AKAP9, ALDH2, AMMECR1, AMPH, ANGPT2, ANGPTL4, ANKRD33, ANKRD37, ANKS1B, ANO1, ANPEP, APBB2, APCDD1L, APOF, APOO, ARHGAP22, ARHGEF9, ARVCF, ASF1B, ASPM, ATOH8, ATP12A, ATP2A2, AURKA, AURKB, B4GALNT1, BAMBI, BCL7A, BEND6, BEX4, BHMT2, BMP1, BMPR1A, BRCA1, BTC, C1GALT1, C1QTNF6, C1QTNF7, CA4, CALD1, CAMK2G, CAND2, CAP2, CARD9, CARNS1, CASQ2, CASZ1, CCDC107, CCDC15, CCDC34, CCDC81, CCN4, CCNA2, CCNB1, CCNB2, CCNF, CD59, CD82, CD9, CDC20, CDC45, CDC50B, CDC7, CDCA2, CDCA3, CDCA4, CDCA5, CDCA7, CDCP1, CDH6, CDH8, CDK5, CDKN3, CDT1, CEACAM16, CENPA, CENPF, CENPK, CENPM, CENPN, CENPO, CENPU, CEP55, CFL2, CHAF1B, CHEK1, CHST1, CKAP2L, CKAP4, CKB, CKS2, CLCF1, CLEC5A, CLSTN2, CNN1, CNTN4, COBLL1, COL1A1, COL3A1, COL5A3, COL6A3, COL8A2, CPEB2, CRIM1, CRY2, CSRP1, CTF1, CTSW, CXCL8, CXXC4, CYB561D2, CYB5R2, CYFIP2, CYP27A1, CYP4F12, DACT1, DACT2, DACT3, DAPL1, DDOST, DES, DMPK, DNAJA4, DNAJB5, DNER, DPCD, DSTN, DTL, DUS2, DUSP8, DYNC2I2, DYNLT2B, E2F7, ECT2, EDEM2, EFHD1, EFTUD2, EGFLAM, EIF4E2, ELOVL3, ELOVL6, EMP3, ENAH, ENC1, ENOX2, ENTPD7, EPHB1, ESPL1, ESR1, EZH2, F2RL1, FABP3, FAM110A, FAM180A, FAM20C, FANCG, FAP, FBXL22, FCER1A, FCGR1A, FEN1, FHIP1A, FHOD3, FILIP1, FILIP1L, FKBP11, FMO4, FNDC4, FOXM1, FUCA2, FUT8, FXYD5, FZD7, G6PD, GAL, GALK1, GAP43, GEM, GGCT, GINS2, GK, GMNN, GNG13, GPC5, GPD1L, GRIA1, GSN, H1-2, H2AC19, H2AX, H2BC5, HACD1, HAS2, HGF, HIF1A, HINT3, HLF, HMBS, HMGA1, HMGB3, HMOX1, HNRNPF, HRC, HRCT1, HSPB7, HSPB8, IFI44L, IFT56, IGFBP3, IGFBPL1, IKBKE, IL17B, IL1R1, INPP5A, IRAK1, ITGA2, ITGA5, ITGA7, ITGB3BP, ITPKC, JAK2, JOSD2, JPT1, KANK1, KCNB1, KCNJ4, KCTD10, KIAA1671, KIF11, KIF14, KIF15, KIF20A, KIFC1, KIN, KIR2DL2, KITLG, KLHL23, KLHL42, KPTN, LAMB1, LAMB3, LATS2, LBH, LDOC1, LHFPL2, LIG1, LIMK1, LIMS2, LMNB1, LMNB2, LPP, LRP8, LRR1, MAD2L1, MAD2L2, MAFB, MAPK13, MAPKAPK3, MARK1, MBOAT7, MC1R, MCAM, MCM2, MCM4, MEF2C, MELK, MINDY2, MKI67, MLEC, MLKL, MLLT11, MLPH, MMP1, MN1, MPP2, MRGPRF, MRPL2, MSRB3, MST1R, MT1A, MT1E, MT2A, MTFP1, MTFR2, MTRF1, MTUS2, MXRA7, MYL9, MYLK, MYO1F, MYOC, MYOCD, MYOM1, MYOZ2, NANS, NAT14, NBEAL1, NCAPG, NDP, NDUFA10, NEDD9, NEK2, NEK6, NETO2, NEXN, NFKBIZ, NIBAN1, NID2, NLGN1, NME1, NOCT, NOP14, NPM3, NPTXR, NPW, NR1D2, NT5DC2, NT5DC3, NTF3, NUDT5, NUF2, NUSAP1, NXN, NXPH3, OCA2, OIP5, ORC1, OSCAR, P2RY4, P2RY6, PAK5, PAPSS2, PAQR4, PARM1, PBK, PCDH11Y, PCDH7, PCGF5, PCNA, PCSK1, PDE8B, PDLIM5, PDZRN3, PEBP4, PER2, PER3, PFAS, PGM5, PHLDA1, PI15, PIK3R2, PITPNM1, PKD2, PKM, PKMYT1, PKNOX2, PLAUR, PLCB4, PLEK2, PLIN3, PLK4, PLOD1, PNCK, PNMA6A, POC1A, POGLUT2, POLA2, POLE2, POLQ, POPDC1, PPIF, PPP1R12A, PPP1R12B, PPP1R14A, PPP1R1A, PPP1R9A, PPP2CB, PPP2R2B, PRIM1, PROM1, PRR11, PRRX1, PRUNE2, PSPH, PSRC1, PTCHD1, PTGS1, PTTG1, PYCR1, PYCR3, PYGL, PYGM, RAB9B, RACGAP1, RAD51AP1, RAD54L, RAI2, RAMP1, RANGAP1, RASD2, RBM27, RBMS3, RCAN2, RCC2, RCN3, REEP1, REM1, RERG, RERGL, RFC3, RFX2, RGS2, RIMS3, RMI1, RNASE2, RNASEH2A, RNF115, RPL29, RPP40, RTL3, RTL5, RTN1, RUNX1, RYR2, RYR3, S100A3, SACK1H, SAT1, SBNO2, SCHIP1, SCRG1, SCX, SDK1, SDSL, SEC14L2, SEMA4B, SERPINA1, SERPINA3, SERPINE1, SERPINH1, SERPINI1, SESN3, SFRP1, SGCD, SGCG, SGO1, SH3BGRL3, SH3GL3, SHC1, SHMT2, SIGLEC10, SLC11A1, SLC16A10, SLC16A3, SLC1A7, SLC20A1, SLC22A16, SLC22A4, SLC24A4, SLC25A22, SLC25A4, SLC2A6, SLC35B2, SLMAP, SMOX, SMTN, SNAI2, SORBS1, SORBS2, SORT1, SOST, SOX4, SPDL1, SPOCD1, SPP1, SRGAP1, SRPK3, SRPRB, ST6GAL2, STEAP1, STK38L, STXBP2, STYXL1, SUN1, SYN1, SYNC, TARBP2, TBC1D16, TBL1X, TEF, TENT5B, TFAP4, TFRC, THSD4, TIMELESS, TIMP1, TINAGL1, TJAP1, TMEM132A, TMEM158, TMEM44, TMEM47, TMEM61, TMT1B, TNC, TNFAIP6, TOP2A, TP53BP2, TP53I3, TPH1, TPM1, TPX2, TRIP13, TROAP, TSPAN17, TSPAN5, TTC39C, TTK, TTLL7, TUBB3, TYMS, UBASH3B, UBE2C, UBE2T, UBTD1, UBXN8, UGDH, UHRF1, VEGFD, VIPR2, VLDLR, VMP1, WASF3, WDR54, WDR81, WDR88, WFS1, WTIP, ZDHHC9, ZNF469, ZNF536, ZWILCH, ZWINT
Column: pone.0326939.s002.xlsx-Sheet1-anno

Paper: PMC12194205
